Source: Rummagene, which extracts columns of genes from supplementary tables. Genes are given as human symbols even where the study used another organism, and not in the table's order.

Genes (216): ACP3 ACSL1 ADAM12 ALDH3B1 ALOX5 AMPD3 ANXA1 ANXA2 ANXA4 ARHGAP29 ARPC1B ARSJ ASL BATF BDKRB2 BLVRB BNC2 C1orf54 C5AR1 CASP1 CASP4 CASP5 CASP8 CAST CAVIN1 CCR5 CD14 CD2AP CD4 CDCP1 CEBPB CHI3L1 CLCF1 CLEC2B CLIC1 CNN2 COL1A1 COL1A2 COL5A1 COL8A2 COLGALT1 COPZ2 CPQ CRYBG1 CSTA CTSB CTSC CTSZ CYBRD1 CYTH4 CYTIP DAB2 DCBLD2 DOK3 DRAM1 DSC2 DSE EFEMP2 EHD2 ELF4 EMP3 ENG FCGR2A FCGR2B FES FHL2 FHOD1 FMNL1 FNDC3B FOLR2 FPR3 FURIN FXYD5 GCNT1 GNA15 GRN HEXA HEXB HFE HK3 ICAM3 IFI30 IGFBP6 IL15RA IL1R1 IL4R IQGAP1 ITGA4 ITGA5 ITGAM ITGB2 KYNU LAIR1 LAMB1 LAPTM5 LCP1 LCP2 LGALS1 LGALS3 LHFPL2 LILRB2 LILRB3 LOX LRRFIP1 LTBP1 LTBP2 LY75 LY96 MAFB MAN1A1 MAN2A1 MAN2B1 MAPK13 MCUB MFSD1 MGAT1 MGST2 MRC2 MS4A4A MSR1 MVP MYH9 MYO1F MYOF NCF2 NCF4 NOD2 NPC2 NRP1 P4HA2 PDPN PHF11 PIGP PLA2G15 PLAU PLAUR PLBD1 PLK3 PLS3 POLD4 PROCR PTGER4 PTPN22 PTPN6 PTPRC PYGL RAB11FIP1 RAB27A RAB32 RABGAP1L RAC2 RBKS RBM47 RBMS1 RELB RHOG RRAS RUNX2 S100A11 S100A13 S100A4 SAT1 SCPEP1 SEC24D SERPINA1 SERPINE1 SFT2D2 SH2B3 SHC1 SIGLEC7 SIGLEC9 SLAMF8 SLC10A3 SLC11A1 SLC16A3 SP100 SQOR SRPX2 ST14 STAB1 STAT6 STXBP2 SWAP70 SYNGR2 SYPL1 TCIRG1 TEC TES TGFBI TGFBR2 TGOLN2 THBD THBS1 THEMIS2 TIMP1 TLR2 TLR4 TMBIM1 TNFAIP3 TNFAIP8 TNFRSF11A TNFRSF1A TNFRSF1B TRADD TRIM22 TRIM38 TRPM2 TYMP UAP1 UCP2 VAMP5 VDR WIPF1 WWTR1 YAP1 ZNF217
Column: 13073_2022_1109_MOESM1_ESM.xlsx-Table_S1-Verhaak_MES
Caption: integrative analysis of MES states. To address these issues, in this work we contrasted **1**  Additional file 1: Table S1. MES signatures from published studies. Table S2. Cohorts details. Table S3. Functional MES signatures. Table S4. Top-scoring genes from PCA analysis

Genes (50): ACP3 ANPEP ARPC1B BACE2 BCL3 BNC2 CAV1 CD72 CDCP1 CNN2 COL15A1 COL1A1 COL1A2 COL3A1 COL5A1 CTSB CTSC CYP1B1 FTL GLIPR1 GPRC5A IER3 IL6 IL7R ITGB1 LOX LUM LY96 MMP7 NDRG1 NNMT P4HA2 PI3 PLAUR PRSS23 PTGS2 RAB27A RAC2 RARRES1 RGS2 RUNX1 S100A11 SDC1 SLPI SPAG4 SYNGR2 TGFBI THBS1 TNFAIP8 VDR
Column: 13073_2022_1109_MOESM1_ESM.xlsx-Table_S1-Wang_MES

Genes (50): A2M ACTN1 ANXA1 ANXA2 APOE C1R C1S C3 CD44 CHI3L1 CLIC1 CLIC4 CTSB EFEMP1 EMP1 EMP3 FN1 GFPT2 GJA1 GSN IFITM3 IGFBP7 LGALS1 LGALS3 MGP MGST1 MT1E MT1X MT2A NAMPT NNMT NPC2 PLP2 PRDX6 RCAN1 S100A10 S100A11 S100A16 SERPINA3 SERPINE1 SERPING1 SOD2 SPP1 TAGLN2 TCIM TIMP1 TNFRSF1A TUBA1C VIM WWTR1
Column: 13073_2022_1109_MOESM1_ESM.xlsx-Table_S1-Neftel_MES1

Genes (50): ADM AKAP12 ANGPTL4 ANXA2 ASNS ATF3 BNIP3 BNIP3L CA9 CDKN1A DDIT3 DNAJB9 EGLN3 ENO2 EPAS1 ERO1A FTL GBE1 GDF15 GOLT1B HERPUD1 HILPDA HSPA5 HSPA9 IGFBP3 INSIG2 LDHA LGALS3 MT1X NAMPT NDRG1 NRN1 P4HA1 PFKP PGK1 PLOD2 PPP1R15A RPL21 SERTAD1 SLC2A1 SLC2A3 SLC39A14 SLC6A6 SQSTM1 TRAM1 TRIB3 UFM1 VIM WARS1 XPOT
Column: 13073_2022_1109_MOESM1_ESM.xlsx-Table_S1-Neftel_MES2

Genes (73): A2M AGT AP2M1 ATOX1 B2M CALR CD63 CD81 CD99 CEBPD CITED1 CLIC1 CLU CTSB DST EFTUD2 EIF1 ENAH F12 FST FTL GADD45GIP1 GAP43 GAPDH H3-3B HLA-C HMGA1 HSP90B1 HSPA5 IER5L IFT43 JUN JUNB LAPTM4A LDHA LGALS3 MAP1B MYL6 NAMPT PDIA3 PDIA6 PJA2 PKM PPIB PPP1CB PPP1R2 PSMB3 PSMD8 RCAN1 RETREG1 RGS16 RPS4X RTN4 S100A10 S100A11 S100A6 SH3BGRL3 SOCS3 SPP1 SQSTM1 STAT3 TBCA TECR TIMP1 TKT TMED10 TMSB10 TPI1 TSC22D1 TUBA1A TXN VAMP5 VGF
Column: 13073_2022_1109_MOESM1_ESM.xlsx-Table_S1-Hara_OSM

Genes (50): ADAMTSL1 ALPK2 ANGPT1 B4GALT1 CASP1 CAV1 CLDN11 CLMP COL12A1 COL14A1 COL1A1 COL1A2 COL3A1 COL8A1 CP CTSZ CYP1B1 DHRS3 FHL2 GALNT5 GBP2 GBP3 GFPT2 GFRA1 GLIPR1 GXYLT2 IGFBP6 ITGB3 MDFIC MGST1 MYL9 NNMT NRXN3 OAS2 OCIAD2 PAWR PHLDB2 RARB RGS4 RUNX2 SFRP4 SOD3 SRPX2 SULF1 SYNC TCIRG1 TGFBI TGFBR2 TNFAIP2 VAT1L
Column: 13073_2022_1109_MOESM1_ESM.xlsx-Table_S1-Gangoso_MES

Genes (97): AEBP1 AHCYL1 ANXA1 ANXA2 APOC1 AQP1 AQP4 ATP5MG ATP5MJ BBLN CD44 CD99 CDK2AP1 CHI3L1 CHI3L2 CLU COMMD6 COX7A1 CRIP2 CRYAB CST3 EEF1G EFEMP1 EGFR EMP3 FAM107A FN1 FTH1 FTL FXYD1 GABARAP GFAP GJA1 GNG11 GPX1 GUK1 HBA2 HBB HLA-DPB1 HLA-DRA HOPX ID3 ID4 IFITM3 IGFBP7 LGALS1 LTF MAOB MBP METRN MGST1 MLC1 MT1X NMB NPC2 NREP PFDN5 PLP1 PMP2 PTGDS RAB13 ROMO1 RPL17 RPL21 RPL28 RPL31 RPL34 RPL36 RPL36A RPL41 RPLP0 RPLP1 RPS14 RPS19 RPS25 RPS27 RPS27A RPS28 RPS29 S100A10 S100A11 S100A13 S100A16 S100A6 SEC61G SOD2 SPARC SPARCL1 TMSB10 TMSB4X TOMM7 TPT1 TSC22D1 TSC22D4 TYROBP UQCRQ VAMP5
Column: 13073_2022_1109_MOESM1_ESM.xlsx-Table_S1-Wang_Diaz_MES

Genes (97): ABCC3 ACTN1 AGT AKAP12 ALDOA ANXA1 ANXA2 APOE ATF3 B2M C1R CA12 CAMK2N1 CAVIN1 CCDC80 CCL2 CCN1 CD44 CD63 CD99 CEBPB CEBPD CHI3L1 CHPF CLIC1 CLU CNN3 CRYAB CXCL14 DDIT3 DEPP1 EFEMP1 EMP1 EMP3 FOSB FTH1 FTL GADD45A GADD45B GAPDH GLUL HLA-A HLA-B HLA-C HOPX HTRA1 IFITM3 IGFBP3 IGFBP5 IGFBP7 INAFM1 IRF1 JUNB KLF6 LGALS1 LGALS3 LGALS3BP LMNA MT1E MT1F MT1X MT2A NAMPT NFKBIA NUPR1 OCIAD2 PDPN PLAAT4 PLP2 PLTP PMP22 PNRC1 S100A10 S100A11 S100A16 S100A6 SERPINE1 SERPING1 SMIM3 SOCS3 SOD2 SPARC SPARCL1 SPOCD1 SQSTM1 SRPX TAGLN2 TCIM TIMP1 TMSB10 TNC TNFRSF12A VAMP5 VIM YBX3 ZFP36 ZFP36L1
Column: 13073_2022_1109_MOESM1_ESM.xlsx-Table_S1-Couturier_MES

Genes (31): ADAMTS5 AGTR2 ASB16 B2M BATF2 BMP5 BST2 CAPN6 CARD6 CASP1 CASP4 CCR2 CD300A CLU CST6 ESR1 FHIT GPNMB GSDMD HGF HLA-A HLA-DRB5 IRF8 MAOB NLRC5 REM1 RNASEL RNF144B SLFN13 TNFAIP3 TSHZ3
Column: 13073_2022_1109_MOESM1_ESM.xlsx-Table_S1-Gangoso_MES_IE

Genes (90): ABCC3 ACTN1 AEBP1 C1R C1S C6orf141 CA12 CAVIN1 CCL2 CCN1 CD44 CEBPD CFH CHI3L1 CHI3L2 CHL1 COL6A1 COL6A2 CP CSF1 CXCL14 CXCL2 CXCL3 DCN DPYD EFEMP1 F3 FAM177B FAM20C FN1 FOSB GADD45B GBP1 GBP2 GLIPR1 H2AC19 HP IL32 JUNB LGALS3 LRIG3 LTF MAN1C1 MGP MGST1 MOXD1 MRC2 MSMP MT1A MT1E MT1G MT1H MT1HL1 NAMPT NFKBIZ NNMT NPNT OSMR PDPN PI3 PLA2G2A PTGS2 PTX3 RDH10 RGS2 S100A10 SAA1 SAA2 SAA4 SCG2 SERPINE1 SERPING1 SLC16A7 SLC39A14 SLPI SNX10 SOD2 SPOCD1 TAGLN TAGLN2 TCIM TIMP1 TMEM132E TNC TNFAIP2 TNFAIP3 TPD52L1 USP38 VCAM1 YBX3
Column: 13073_2022_1109_MOESM1_ESM.xlsx-Table_S1-Yuan_MES

Genes (28): ACTN1 ANXA1 ANXA2 CD44 CHI3L1 COL1A1 COL1A2 CTSB EFEMP1 EMP3 FN1 IGFBP7 LGALS1 LGALS3 NNMT NPC2 PDPN S100A10 S100A11 S100A16 S100A6 SERPINE1 TAGLN2 TGFBI TIMP1 TMSB10 TNFAIP3 VIM
Column: 13073_2022_1109_MOESM1_ESM.xlsx-Table_S3-MES_CORE_GENES

Genes (29): CCN1 COL6A2 DCN DST EFEMP2 ENO2 GADD45A GADD45B GLIPR1 IGFBP3 IGFBP6 ITGA5 ITGB1 JUN LOX MAP1B MGP PLAUR PLOD2 PMP22 PPIB SAT1 SCG2 SFRP4 SPP1 TAGLN TNC TNFRSF12A WWTR1
Column: 13073_2022_1109_MOESM1_ESM.xlsx-Table_S3-MES_OTHER

Genes (33): ADM AKAP12 ALDOA ANGPTL4 ATF3 BNIP3L CA12 CAV1 CDKN1A CP DDIT3 EGFR GAPDH GBE1 HEXA HSPA5 IER3 LDHA MT1E MT2A MYH9 NDRG1 P4HA1 PFKP PGK1 PNRC1 PPP1R15A SLC2A1 SLC2A3 SLC6A6 SRPX TPI1 ZFP36
Column: 13073_2022_1109_MOESM1_ESM.xlsx-Table_S3-HYPOXIA

Genes (5): CHPF EGLN3 PKM PYGL TXN
Column: 13073_2022_1109_MOESM1_ESM.xlsx-Table_S3-GLYCOLYSIS

Genes (10): CASP1 CASP4 DPYD EMP1 GPX1 GSN HGF LMNA SOD2 SQSTM1
Column: 13073_2022_1109_MOESM1_ESM.xlsx-Table_S3-APOPTOSIS

Genes (19): AGT APOE AQP4 CLU CST3 F3 GFAP GJA1 GLUL HOPX HTRA1 ID4 MLC1 PLTP PMP2 PRDX6 SPARC SPARCL1 TSC22D4
Column: 13073_2022_1109_MOESM1_ESM.xlsx-Table_S3-ASTROCYTE

Genes (6): EIF1 IFI30 IFITM3 IFT43 IRF1 IRF8
Column: 13073_2022_1109_MOESM1_ESM.xlsx-Table_S3-INTERFERON

Genes (7): B2M HLA-A HLA-B HLA-C PSMB8 PSMB9 TAP1
Column: 13073_2022_1109_MOESM1_ESM.xlsx-Table_S3-MHCI

Genes (27): BST2 C1R C1S C3 CCL2 CD81 CFH CLEC2B CSF1 CTSC CXCL14 CXCL2 GBP1 GBP2 GRN IL6 KLF6 LGALS3BP LTF MGST2 NFKBIA NRP1 P4HA2 PTX3 SERPING1 SLPI VCAM1
Column: 13073_2022_1109_MOESM1_ESM.xlsx-Table_S3-IMMUNE

Genes (98): ABL2 ACTG1 ADM AKAP12 ALDOA ANGPTL4 ANXA2 ATF4 BNIP3 BTF3 BTG3 CAV1 CAV2 CAVIN1 CCN1 CD68 CLIC1 COL6A2 COMMD6 CTSC EEF1A1 EEF1B2 EIF1 EIF3E EIF3H EIF4EBP1 ENO1 ENO2 ERO1A ERRFI1 FAM162A FAU FTH1 FTL GAPDH GBE1 GLIPR1 H2AZ1 HILPDA HMGA1 IGFBP3 IGFBP6 IKBIP INSIG2 LDHA LGALS1 LMAN1 LY96 MAP2K1 MIF MT2A MYL9 NACA NBEAL1 NBL1 NDRG1 NOL3 NOP53 NPM1 NRN1 P4HA1 P4HB PABPC1 PABPC4 PFKP PGK1 PLOD2 PLP2 PTX3 RACK1 RND3 S100A10 S100A11 SDC4 SEC61G SH3BGRL3 SLC2A1 SLC2A3 SMS SPOCD1 SVIP TMEM45A TMSB10 TNC TNFRSF12A TPI1 TPM2 TPM4 TPT1 TUBB6 TXN UAP1 UBA52 UPP1 VEGFA VKORC1 YBX3 ZFP36L1
Column: 13073_2022_1109_MOESM1_ESM.xlsx-Table_S4-Top_Couturier_genes

Genes (94): ADGRG1 AGT APP AQP4 ASIC4 ATP1B2 ATP6V0E2 B2M BAALC BBOX1 BCAN BCHE CALM2 CERS1 CHL1 CKB CLU CNR1 COXFA4 CST3 CTNND2 DBI DCLK2 DDR1 ELOVL2 EMID1 ETV1 F12 F3 FABP7 FAM181B FEZ1 FIBIN GATM GFAP GPM6A GPM6B GPR37L1 H3-3A HEPN1 HLA-A HLA-B HLA-C HOPX HTRA1 ITM2B ITM2C KLHDC8A MAGED1 MAOB METRN MLC1 MT-ATP6 MT-CO1 MT-CO2 MT-CO3 MT-CYB MYBPC1 NDFIP1 NES NFIA NKAIN4 NOVA1 NPDC1 OLIG1 PCSK1N PLEKHB1 PMP2 PON2 PSRC1 PTN PTPRZ1 QKI RAMP1 S100B SCD5 SCRG1 SKP1 SLC1A2 SLC1A3 SLC4A4 SOX2 SPARCL1 TCF4 TMEM132A TMT1A TNFRSF21 TSC22D1 TSC22D4 TSPAN3 TTYH1 TUBA1A UBB ZBTB20
Column: 13073_2022_1109_MOESM1_ESM.xlsx-Table_S4-Bottom_Couturier_genes

Genes (93): ADM AK4 AKAP12 ALDOA ARRDC3 ASNS ATF4 BNIP3 BNIP3L BTG1 CA12 CCT4 CEBPG DDIT3 DERL1 EEF1A1 EEF2 EIF1 EIF2S2 EIF4B EIF4EBP1 EIF5 ENO1 ENO2 EPAS1 ERRFI1 FAU FTH1 FTL GAPDH GBE1 GOLGA3 GOLGA4 GOLT1B GPI HILPDA HMGA1 HSP90AB1 HSPA5 HSPA9 HSPH1 IARS1 IFRD1 IGFBP3 IGFBP5 INSIG2 JMJD6 KHDC4 LDHA MTHFD2 MXD1 NAMPT NPM1 NRN1 OAZ1 PABPC1 PFKP PGK1 PKM PLOD2 PPP1R15A RACK1 RELA RIOK3 RSL1D1 SEC31A SEC61G SELENOS SHMT2 SLC16A1 SLC2A1 SLC2A3 SLC38A1 SLC39A14 SMIM3 SQSTM1 STIP1 TAF1D TARS1 TCP1 TMEM45A TNFRSF10B TPM4 TSPYL2 TUBA1C UBC UBE2D3 UBQLN1 UFM1 USP36 WARS1 XPOT YARS1
Column: 13073_2022_1109_MOESM1_ESM.xlsx-Table_S4-Top_Neftel_genes

Genes (89): ABAT ADCYAP1R1 ADGRG1 AGT ALDH7A1 AQP4 ARHGEF6 ATP13A4 ATP1A2 ATP1B2 ATP6V0E2 BCAN BCHE CD99 CKB CLU COL16A1 CST3 DBI DDR1 DKK3 DMD DPP6 DPYSL3 EDNRB FABP5 FABP7 FADS2 FEZ1 FXYD6 GATM GFAP GPM6A GPM6B GPR37L1 HEPACAM HEPN1 HOPX ID3 ITGB8 ITM2C KCNJ10 KLHDC8A MAGED1 MAGED4 MAGED4B MAP2 MLC1 NCAM1 NCAN NDRG2 NFIA NLGN3 NOVA1 NREP OLIG1 PCDH9 PCDHGC3 PLEKHB1 PLP1 PMP2 PON2 PSRC1 PTN PTPRZ1 RAMP1 RFTN2 RFX4 RGMA S100B SCD5 SCG3 SCRG1 SELENOP SELENOW SLC1A3 SLC22A17 SPARC SPECC1 TCF4 TMT1A TRIL TSC22D4 TSPAN3 TSPAN7 TTYH1 TUBA1A TUBB2B VCAN
Column: 13073_2022_1109_MOESM1_ESM.xlsx-Table_S4-Bottom_Neftel_genes

Genes (96): ADM ADRM1 AKAP12 ARF1 ARF4 ARHGEF2 ASIC4 ASNS ATP2B1 BOD1 BTG1 C5orf15 CA12 CALR CAMK2B CD276 CDK6 CHCHD3 CHPF CLASP1 CMSS1 CNOT1 DDX39A DHCR7 DUSP10 EIF1 EIF3D EIF4EBP1 EIF6 ENC1 EZH2 FAF2 FKBP10 FNDC3B GAPDH GBE1 GDF15 GRB10 GTF3C2 H1-0 HNRNPA3 HNRNPH3 HSF1 HSP90AB1 HSP90B1 HSPA5 IGFBP2 IGFBP3 IGFBP5 INSIG2 KCMF1 LDLRAD3 LMO1 LRATD1 LRRC59 MMP2 MT2A NCOR2 NDRG1 NOS2 NPM1 NT5E ODC1 OLFM1 P4HB PDIA4 PDIA6 PDPK1 PGK1 PGM3 PHF1 PKM PLOD1 PLXNA1 POSTN RACK1 S100A11 SCG2 SF1 SF3A2 SLC2A1 STK25 TBL2 TIMP1 TMED9 TMEM158 TMEM70 TMSB10 TNFRSF10B TPT1 TRIB3 TRIO TUBB4B USP36 VEGFA YKT6
Column: 13073_2022_1109_MOESM1_ESM.xlsx-Table_S4-Top_Yuan_genes

Genes (94): AGT ALDOC APC2 APOE AQP1 AQP4 ATP1A2 ATP1B1 ATP1B2 BCAN C11orf96 C1S CA2 CCL2 CD44 CD74 CLU CNN3 CRISPLD1 CRYAB CST3 CTNND2 CXCL14 DCLK1 DCLK2 DDR1 EFEMP1 F3 FADS2 FAM107A FEZ1 FOS GABARAPL2 GADD45B GATM GFAP GJA1 GOLIM4 GPR37L1 GPRC5B HLA-DRB1 ID3 ID4 IFITM2 IFITM3 IGFBP7 ITM2C JUNB LFNG LRIG1 MAOB METRN MGST1 MLC1 MT-ND3 MYL6 NCAN NDRG2 NFIA NFIB NKAIN4 NMB NTRK2 PHYHIPL PLAAT4 PLP1 PMP2 RAMP1 RASSF4 RFX4 RGMA S100A13 S100B SCD5 SCRG1 SELENOW SLC4A4 SMAD9 SOCS3 SOD2 SPARC SPARCL1 SPON1 SYNM TAGLN TIMP2 TIMP3 TMSB4X TMT1A TRIM47 TSC22D4 TSPAN3 TTYH1 ZFP36
Column: 13073_2022_1109_MOESM1_ESM.xlsx-Table_S4-Bottom_Yuan_genes

Genes (97): ABTB2 ACAN AFF4 AGAP1 AK4 AKAP12 ANKRD11 ANKRD28 ARFGEF3 ARHGEF2 ARRDC3 ASCC3 ATP13A3 BCOR BIRC6 BMPER CDC42BPB CDK18 CDON CHSY1 CLK1 COL18A1 CREB5 DIP2C DLG1 DOT1L EIF2AK3 EMSY ERO1A ESYT2 FEM1C FGFR1 GBE1 GPBP1 GPI GRB10 HILPDA HIVEP2 IGF2BP2 IGFBP2 INSIG2 ITPR1 KDM3A KDM7A MAP2K1 MEF2A MIMS1 MRTFA MYO9B NDRG1 NECTIN1 NEDD4L NT5C3A NUP160 NUP58 OXSR1 P4HA1 PANX1 PCSK6 PDK1 PFKFB4 PSME4 RAPGEF1 RASGEF1C RBPJ RLF RNF144A RNF24 RNMT RYBP SBF2 SCARB1 SEMA5B SH3BP4 SLC22A23 SLC2A13 SLC2A3 SLC36A4 SLC6A6 SNX25 SORCS3 SPNS2 STAC2 STK32B STK40 TBC1D23 TCAF2 TENT2 TFRC TRIO USP36 USP37 USPL1 UST VEGFA WSB1 ZNF516
Column: 13073_2022_1109_MOESM1_ESM.xlsx-Table_S4-Top_Wang_genes

Genes (95): ADCYAP1R1 ADGRL3 ADGRV1 AHCYL2 ALDH2 ARHGEF25 ATOX1 ATP1B2 ATP2B4 ATP5F1D BAALC BAIAP2L1 BASP1 BBLN C1QL1 CD81 CD99 CIRBP CLU COXFA4 CRYAB CST3 CTNND2 DCLK1 DCLK2 DPYSL3 EDNRB EID1 ELOB ENAH FADS2 FAM181B FEZ1 FHL1 FMN2 GABARAPL2 GADD45GIP1 GCSH GFAP GPM6A GSTP1 HEPACAM HES4 ID1 ID3 ID4 IGFBP7 ITM2C KCND2 KCNN3 LDHB LRIG1 MAPK10 MZT2B NCAN NDRG2 NDUFB7 NFIA NFIB NFIX NKAIN3 NKAIN4 NMB NTRK2 OGFRL1 OPHN1 PARK7 PBX1 PCSK1N PEBP1 PHGDH PLEKHA5 PMP2 PON2 PRRX1 RAMP1 RFX4 RGMA S100B SCG3 SEMA6A SH3BGRL SLC1A2 SLC1A3 SNTG1 SORBS1 SOX2 SPARC SPARCL1 SPCS1 TSC22D4 TSPAN3 TTYH1 UQCR10 ZHX3
Column: 13073_2022_1109_MOESM1_ESM.xlsx-Table_S4-Bottom_Wang_genes

Paper: PMC9484143
